Paper: PMC8177036
Source: Rummagene, which extracts columns of genes from supplementary tables. Genes are given as human symbols even where the study used another organism, and not in the table's order.

Column: 41264_2021_Article_103.nxml--Evaluation_dimension
Caption: switching behavior. The network relationship among these criteria is depicted in Fig. 6. Table **7**  The degree of influence of each criterion in D3C9C10C11C12C13
Genes (9): C12orf57, SUPT20H, C3, DIO2, C4A, C7, C2, DIO3, C5
